Gene lists read by software from the paper's tables and supplementary files (Rummagene). Names were converted to human gene symbols, whatever the organism studied; row order is not kept.

Genes (88): AGA MAN2B1 GALNT13 NEU2 GALNT10 POMGNT1 MAN1C1 C1GALT1C1 GALNT9 GALNT14 ST3GAL2 MGAT4C GALNT12 HEXB GALNT7 B3GNT4 C1GALT1 GCNT4 NEU1 GALNTL6 MAN2A1 GALNT4 MAN2A2 GALNT6 B4GALT1 NAGPA B4GALT5 B3GNT3 B3GLCT B3GNT2 ST8SIA2 HPRT1 OGT GALNT2 MOGS UGGT1 ST8SIA6 MGAT3 MAN1A1 GCNT1 POMT2 FUCA1 ST6GALNAC1 POFUT4 NEU3 A4GNT ST3GAL1 MGAT4B FUT8 ST8SIA4 EDEM3 POFUT2 MANBA POMT1 GALNT1 ST8SIA3 GAPDH GNPTAB GCNT3 UGGT2 NEU4 GANAB GALNTL5 B4GALT3 GALNT11 POFUT1 PRKCSH HEXA FUCA2 MGAT1 MGAT4A MGAT2 ST6GAL1 MGAT5B B4GALT2 B3GNT8 GLB1 GALNT8 B2M GNPTG MAN1B1 EDEM2 MGAT5 RPLP0 ACTB GALNT3 EDEM1 MAN1A2
Column: 41598_2017_5563_MOESM4_ESM.xls-CT_all_genes-Supplementary_Table_S3_Gene_expression_data_HUVECs_Ct_for_all_genes
Caption: 4 and late (day 14 and 21) times post-irradiation (Fig. 4 and Supplementary Table **S3**)  Supplementary Table S3

Genes (76): POFUT2 ST8SIA6 MAN1B1 B4GALT5 OGT GALNT12 PRKCSH POMGNT1 MAN2B1 GANAB B4GALT3 MGAT2 NEU1 MOGS GALNT2 GCNT1 EDEM2 MGAT1 MGAT4B C1GALT1C1 ST6GALNAC1 GLB1 MAN1A2 EDEM3 B3GNT4 GCNT4 HEXA GNPTAB AGA GALNT8 EDEM1 GALNT10 MGAT5 B3GLCT GALNT1 MANBA MAN2A1 NAGPA GALNT7 GCNT3 MGAT5B UGGT2 B3GNT2 NEU3 ST8SIA4 GALNTL6 ST6GAL1 B4GALT2 POMT1 MAN1A1 ST3GAL1 GALNT14 POMT2 A4GNT B3GNT8 MGAT4A GALNT9 FUCA1 ST8SIA2 GALNT6 ST3GAL2 MAN1C1 FUCA2 POFUT4 GALNT3 GALNT4 HEXB B4GALT1 FUT8 POFUT1 MAN2A2 GNPTG UGGT1 C1GALT1 GALNT11 MGAT4C
Column: 41598_2017_5563_MOESM4_ESM.xls-CT-Supplementary_Table_S3_continued_Gene_expression_data_HUVECs_Ct; 41598_2017_5563_MOESM4_ESM.xls-Delta_CT-Supplementary_Table_S3_continued_Gene_expression_data_HUVECs_DCt; 41598_2017_5563_MOESM4_ESM.xls-2EXP_-Delta_CT-Supplementary_Table_S3_continued_Gene_expression_data_HUVECs_2-DCt; 41598_2017_5563_MOESM4_ESM.xls-FC_at_each_time-Supplementary_Table_S3_continued_Gene_expression_data_HUVECs_fold_changes_and_p-values_for_0_Gy_vs_20_Gy_at_each_time_post-irradiation
Caption: 4 and late (day 14 and 21) times post-irradiation (Fig. 4 and Supplementary Table **S3**)  Supplementary Table S3

Genes (89): GALNT4 MGAT2 B4GALT1 HEXA POFUT1 MAN1B1 NAGPA FUT8 ST8SIA6 GCNT1 ST3GAL1 C1GALT1C1 OGT GNPTG GALNTL6 GALNT13 FUCA1 B2M MGAT5 GAPDH POMT1 A4GNT AGA NEU3 GALNT7 HPRT1 MGAT5B FUCA2 ST8SIA2 MAN2B1 GALNT6 B3GNT3 EDEM1 ST6GALNAC1 GALNT16 B4GALT3 B3GNT2 GALNT2 POFUT2 GALNT8 NEU4 NEU2 UGGT2 MAN1A1 ST8SIA3 MGAT4A GALNTL5 GALNT10 MGAT3 GLB1 MOGS MANBA GNPTAB MGAT4C ST6GAL1 GALNT11 B3GNT4 POMT2 MAN2A1 HEXB B4GALT2 ST8SIA4 PRKCSH GALNT3 EDEM2 GALNT1 ACTB C1GALT1 POFUT4 B4GALT5 EDEM3 GALNT9 MGAT1 MAN1A2 GALNT12 B3GNT8 GCNT3 GALNT14 MAN2A2 UGGT1 RPL13A NEU1 GANAB B3GLCT MGAT4B ST3GAL2 POMGNT1 GCNT4 MAN1C1
Column: 41598_2017_5563_MOESM3_ESM.xls-Human-Unnamed_3
Caption: expression of 84 key human genes encoding enzymes involved in glycosylation (see Supplementary Table **S2**)  Supplementary Table S2

Paper: PMC5509684
